Source: Rummagene, which extracts columns of genes from supplementary tables. Genes are given as human symbols even where the study used another organism, and not in the table's order.

Genes (98): ITPR2, ZNF793, CYP51A1, MBNL1, TWSG1, SEMA3D, SP140, HAAO, PIK3R1, IFI44L, SLC25A46, FAF1, FHIT, PPM1A, ARHGAP15, ZNF652, TOMM7, TOX2, AP5M1, ROCK2, MLH3, CCNC, MTARC2, RECQL, CRYZ, NDUFB4, PARP14, GLIPR1, VOPP1, RBM28, ANO9, CRIP3, OBI1, ENO1, PLD1, SPAG9, DGKH, ARF4, CAPN7, MEAK7, MIOS, PCNX4, BCO2, MAP3K21, ZBTB26, NAALAD2, WNK1, TC2N, CLNK, DOCK8, GGCX, ZNF880, P2RX1, ATP11A, ZNF778, APBB1IP, FASTKD3, FMO5, ALDH1L2, CD109, NRIP1, PSMF1, H4C4, MAML2, ARHGEF18, NEK7, XPC, FHIP2B, SLC30A9, XPR1, SPATA9, MIDEAS, METTL21A, PRH1, LTV1, HSD17B12, IL7, ZSCAN31, PIGN, NUP160, ARL16, ZFYVE19, MORF4L1, NSMAF, MBP, NDUFS6, CYRIB, C9orf85, SLC28A2, MPEG1, CCDC198, WRNIP1, ANKRD33B, TMEM138, ZNF331, ANAPC16, MCTP1, LCLAT1
Column: 12859_2019_3113_MOESM5_ESM.xls-Additional_FIle_5-ensembl_gene_ID
Caption: be transcribed as part of annotated coding transcriptional units. We therefore run a MELT [**5**]  Additional file 5:. Table containing the putatively transcribed TEs as part of annotated transcripts

Genes (97): ALDH1L2, CRYZ, H4C4, ANO9, ANKRD33B, METTL21A, ZNF778, P2RX1, ARHGAP15, MEAK7, SLC30A9, WNK1, CYP51A1, MAP3K21, VOPP1, MIOS, NRIP1, MORF4L1, NUP160, CAPN7, ZNF331, SP140, TOX2, XPC, HAAO, NSMAF, CCDC198, PSMF1, IFI44L, SEMA3D, NEK7, RECQL, MTARC2, ROCK2, NAALAD2, MIDEAS, ATP11A, ZFYVE19, MLH3, AP5M1, LCLAT1, ARF4, ZNF880, C9orf85, CRIP3, DGKH, CCNC, PRH1, PIK3R1, SLC25A46, LTV1, PPM1A, FHIP2B, TMEM138, MBP, BCO2, OBI1, ZNF652, NDUFB4, ZBTB26, ITPR2, PIGN, ARL16, NDUFS6, CD109, WRNIP1, PLD1, RPSA2, MCTP1, DOCK8, ARHGEF18, TOMM7, CYRIB, TC2N, HSD17B12, MAML2, XPR1, ZNF793, PARP14, IL7, FMO5, FAF1, TWSG1, PCNX4, APBB1IP, FHIT, ANAPC16, SPAG9, SPATA9, ZSCAN31, CLNK, MBNL1, MPEG1, GLIPR1, ENO1, GGCX, FASTKD3
Column: 12859_2019_3113_MOESM5_ESM.xls-Additional_FIle_5-gene_name
Caption: be transcribed as part of annotated coding transcriptional units. We therefore run a MELT [**5**]  Additional file 5:. Table containing the putatively transcribed TEs as part of annotated transcripts

Paper: PMC6873650
